Paper: PMC12209145
Source: Rummagene, which extracts columns of genes from supplementary tables. Genes are given as human symbols even where the study used another organism, and not in the table's order.

Column: 13770_2025_Article_723.nxml-Table_2-Gene
Genes (5): ACAN COL2A1 GAPDH MMP13 PRG4
